Source: Rummagene, which extracts columns of genes from supplementary tables. Genes are given as human symbols even where the study used another organism, and not in the table's order.

Genes (48): ALDH1A2 AMELX BMP4 CDKN1A CLDN5 CXCR4 CYP26A1 DLL1 EN2 FGF10 FGF11 FGF8 FGFR1 FGFR2 FGFR3 FGFR4 FLT4 FOXA2 FOXN1 GATA4 GATA5 GATA6 GCM2 HES1 HIF1A HOXD10 ISL1 KDR MEF2C MMP9 MSC MYF5 NEUROG1 OCLN PAX9 PITX2 POU3F4 RIPPLY3 SEMA3C SIX1 SMARCD3 SOX9 TBX1 TBX10 TJP1 TLX1 WNT11 YWHAE
Column: 41598_2020_60217_MOESM6_ESM.xlsx-Sheet0-ID
Caption: Tbx1 found it played a role in the regulation of myogenic differentiation in the limb3**5**  Supplementary Table 5

Paper: PMC7046665
